Paper: PMC3528377
Gene lists read by software from the paper's tables and supplementary files (Rummagene). Names were converted to human gene symbols, whatever the organism studied; row order is not kept.

Column: 11357_2011_Article_9307.nxml--Symbol
Caption: resulted to be significantly different in both comparisons with a p < 0.05 (Table **3**)  Gene expression analysis (genes involved in autophagy that result in being differently expressed in Lcs from adult subjects and centenarians both under basal conditions and starvation)ARHGAP5BCL2L11CTSBFRMD4AGM2A
Genes (5): FRMD4A, ARHGAP5, GM2A, BCL2L11, CTSB
